Paper: PMC10880096
Gene lists read by software from the paper's tables and supplementary files (Rummagene). Names were converted to human gene symbols, whatever the organism studied; row order is not kept.

Column: tx3c00388_si_001.pdf-14-Unnamed_0
Genes (32): ACKR5, ADGRG1, CCKAR, CCKBR, CCR4, CCRL2, CMKLR1, GABBR1, GPER1, GPR132, GPR142, GPR143, GPR174, GPR18, GPR25, GPR37, GPR39, GPR65, GPR75, GPRC5D, GRM4, HTR1B, MRGPRD, MRGPRF, MTNR1B, NPY4R, NTSR1, OPRL1, PRLH, PTGFR, S1PR4, TACR1

Column: tx3c00388_si_001.pdf-15-GAL3
Genes (12): ADORA2A, ADRA1D, AVPR2, CALCRL, FPR1, GPR22, GRM2, MCHR1, MTNR1B, NPFFR1, PTGIR, SUCNR1
